Gene lists read by software from the paper's tables and supplementary files (Rummagene). Names were converted to human gene symbols, whatever the organism studied; row order is not kept.

Genes (10): NF1, ESCO2, GUCY1A1, JAG1, ACTA2, SMARCAL1, RNF213, PCNT, NOTCH2, HBB
Column: pone.0200446.s004.docx-0-Genes
Caption: with MMS, as well as genes included in loci already linked to the vasculopathy (**S2 Table**)  List of human genes already associated with MMS or MMD (in loci linked to familial MMD, causative of diseases at risk of MMS, causative of specific syndromes with co-occurrence of MMS).(DOCX)  Click here for additional data file

Paper: PMC6042724
